Paper: PMC7087330
Gene lists read by software from the paper's tables and supplementary files (Rummagene). Names were converted to human gene symbols, whatever the organism studied; row order is not kept.

Column: bsr-40-bsr20200164.nxml--Target
Caption: MA, U.S.A.. RPL32 was used as the internal reference. Primer sequences are listed in **Table 1**  Sequences of primers used in qPCRCDH2GREM1VIMSNAI2RPL32
Genes (5): CDH2 GREM1 RPL32 SNAI2 VIM
